Paper: PMC9448884
Source: Rummagene, which extracts columns of genes from supplementary tables. Genes are given as human symbols even where the study used another organism, and not in the table's order.

Column: Table_4.docx-0-Key_TF
Caption: associated with the regulation of hub genes (p < 0.05) ( Figure 8A and **Supplementary Table 4**)  Click here for additional data file
Genes (10): RELA ERG MYC USF1 YY1 STAT1 USF2 KLF2 STAT3 NFKB1

Column: Table_3.docx-0-Gene
Caption: CCL19, CD38, CD83, and CD2. Details of the 13 hub genes are listed in **Supplementary Table 3**  Click here for additional data file
Genes (13): CXCL10 CD83 CXCL8 CD2 IRF8 CCL19 IRF1 CCR5 CXCR4 CXCL11 CXCL9 CD38 PTPRC
